Paper: PMC10682409 (part 1 of 2)
Source: Rummagene, which extracts columns of genes from supplementary tables. Genes are given as human symbols even where the study used another organism, and not in the table's order.

Column: 41419_2023_6301_MOESM3_ESM.docx-0-Antibody
Caption: Antibodies used in the study are listed in Table **S1**  Supplementary tables
Genes (17): CD4, STING1, MLKL, CD274, PTPRC, SF3B1, CD8A, NLRP3, CD86, TBK1, FOXP3, IRF3, GSDME, GAPDH, CD163, BCL2L2, GSDMD

Column: 41419_2023_6301_MOESM4_ESM.xlsx-RI_MATS_JC-GeneID
Caption: TCGA cohort showed that the expression of BCL2L2 and SF3B1 was positively correlated (Figure **S4**)  Table S4
Genes (1918): CPSF1, PPP1R26, PTGES2, HES5, ZNF654, IMMP2L, TCEAL4, CHLSN, SNURF, DUS1L, NEK7, RALGPS1, PTP4A3, NAPA, PSME3, PLCD1, TMUB2, NPM2, ZNF418, NCBP3, PHACTR1, C1orf167, STAB1, CKAP2L, EXOSC1, ZNF431, TRMT44, MBD5, ERO1B, MIER1, SYTL1, HUS1, THOC6, TMEM239, ECHS1, EZH2, GAREM2, CSTF2, TWF1, GDPD5, SNCA, ALAD, DENND10, DPF2, ATXN2L, RPL37, OGFOD3, PSME1, STAMBP, TMEM94, TLCD5, RINT1, D2HGDH, PTTG1, TAPBPL, DRG2, GLOD4, FZD6, RNF183, MCM3, FIRRM, TBC1D24, TBCA, OGT, ARL17A, BEND7, TP53I3, DCTN3, TBXA2R, SLC35A2, SNX11, ALKBH7, C6orf141, CDKN1C, TAMM41, SLC25A25, MAD2L2, INTS3, WDR45B, CBFA2T2, COA1, CDIN1, KIF18B, RPRD1A, FMO5, RPL13, DISP2, PYY, IDH3G, CTDSPL, APEH, CCDC107, PSMC2, SFI1, CEP95, CSNK1D, RARS2, UBE2N, SLC41A3, ERBB2, EMP1, NR1H3, GPS1, NID2, PTPN18, OGG1, ZBTB25, SLC25A1, SGSH, MEOX1, DCAF7, ZNF438, TGFBR3L, IL17RC, MIDN, ARL13B, MDFI, MTF2, CSTPP1, DHX38, CCDC125, PIGZ, LRFN4, ARHGAP23, GJC1, RANBP2, SALL2, P3H1, ANKRD54, WDR54, TPCN1, TTBK2, PLCG1, SP140L, BUD23, TTC38, TRABD, SLC35D4, DNASE1, CARS1, LSMEM1, NAP1L1, EDRF1, TRIM45, INTS15, IRF3, B9D1, COL9A2, MAGI3, ZNF621, ANKFY1, ERLIN1, MRPS18A, RASSF7, ZNF282, PSMC3IP, NSMCE1, CALB2, EPHB2, SETD6, KCTD13, TSEN2, SH2D3A, TAFAZZIN, TMEM243, TMC6, UBP1, LOC730098, ANKS6, NFX1, NEU3, C22orf23, ASRGL1, AVPR2, URM1, GATAD1, BDNF, RNF126, MKNK2, IFT88, LARGE2, MANSC1, TMEM106A, MAP4K2, PAQR4, SLC25A37, DERL2, MED8, TRIM33, PRSS53, AKR1B1, PRPF40A, RP1, TAB3, AKAP8L, GORASP1, TMEM147, NVL, SH3GLB2, ASTN2, CEP68, ATP5F1D, RBM10, DCAF4, ARMCX2, SMARCAD1, RPS16, BTBD1, SHFL, CARD19, MMS19, TARDBP, SPRTN, NOP14, ZNF79, HTRA2, FMNL1, CD274, TRMT11, HNRNPA2B1, CAV1, NRBP2, TRPC4AP, KCNMA1, RCCD1, FBXW7, ALDH3A2, PPCS, IMP4, TMEM205, TNFRSF18, LLGL2, ATG4B, ANKRD13D, NAA60, SLC35H1, TMEM144, TGOLN2, ZNF281, TUBB, SHISA5, GMPR2, YTHDC2, DIS3L2, SLC25A35, NAIF1, SAMD8, IFT122, CCBE1, GCAT, NMT1, PSMC5, AP1S2, PRKD2, TYMP, ELP5, HMGN1, SGSM2, ARL16, METTL5, CIAO2B, ZWINT, PJVK, GLRB, COQ6, MFAP3L, PDZD11, SPMIP4, HNRNPH1, ZDHHC1, UVSSA, PFKM, NETO1, CERS4, SLC39A13, NAGK, TRAPPC11, VPS37A, THRAP3, MRRF, CAPRIN2, RHPN1, TTF2, TUT4, ATXN7L2, VPS4B, SLC5A6, DCTN2, BCKDHB, TRO, SCYL3, AHNAK, RBM27, GSTZ1, CLPTM1L, HARS2, CCDC14, SPDL1, SMIM7, SLC10A7, ENGASE, MARCHF6, ATP2A3, ENDOV, KNOP1, PSRC1, MAPK15, WIPF1, COL25A1, SOCS2, YJEFN3, CAPN15, ZNF274, EFR3A, VPS18, STAT2, GSDMD, AMPD2, EARS2, MIS12, N4BP2, POU5F1, HINFP, UBAP1, PTPRE, CPSF4, DLG2, SPIDR, TRMT2B, MSANTD2, JUP, ZNF782, GCH1, ANGPTL6, TUBG1, ABTB1, LPCAT3, LOC102723564, CNRIP1, PCID2, DAB2IP, TMEM134, PARP3, PYROXD2, GRIP2, MYPOP, TIMCC, RUSC1, CRIM1, SLC25A39, DGKA, CXCL8, ZNF587B, FLYWCH1, EXOSC7, HLTF, BRME1, TENT2, SRSF6, NAF1, PTOV1, GPC5, CDK18, MED15, NSD1, RPP40, CRY1, CHEK1, SPIN2A, MRPL55, SETD5, TCF3, STYX, PABPN1, RPL7L1, ACCS, CEP170, SNED1, SRSF5, GTF3C5, E2F4, PABIR3, NAA25, KLHL42, MAX, RELA, IQSEC3, ZNF525, FBXO11, CREB1, ORC2, CSNK2A1, OSGEPL1, PPP1R13B, TMEM41B, ZNF879, RBAK, GRK6, CYTH1, AK2, SLC67A2, BCL3, CCDC120, MRE11, TRIM13, UQCRC1, MAPK8IP3, ZDHHC8, KIF22, ZNF426, RHBDF1, PPAN, PPIE, WDR59, ILK, OSCAR, FKTN, SPNS1, RPL36, GAA, ZMYM5, MRPL43, SCRN2, TRIM14, CIDEB, RASA4, NT5C, ATG3, PJA1, MAST4, AGO4, HOXD8, REV3L, NR2C2AP, SLF1, DERL3, CHD1L, TRMT1, STK38L, KCTD17, PER3, RAP1GAP, ELAC2, RDH13, ZBTB35, MATCAP1, DMTN, FDPS, NOSIP, ATP6V1E2, SCFD1, HEMK1, SLC16A5, FUBP1, NPRL3, TSNAXIP1, NACA, VAC14, SNX16, ZNHIT6, C1QL4, MTERF4, ANKRD10, KRABD5, BCAT1, ABHD4, ZNF234, CDC42SE2, SIRT7, PAK3, RBM4B, C5orf63, DOT1L, DENND6A, FPGT, PLEKHG2, HRAS, CELF1, PQBP1, VRK3, NAPB, ABCD4, KIF12, UCP2, ILKAP, POMT2, EIF3B, NOP16, MTCH1, RPS6KC1, UBE3A, SFPQ, HLA-E, LMBR1L, ZNF518A, RHBDF2, RABL2A, LKAAEAR1, ACAA1, KLF8, MRFAP1, SLC25A3, PIDD1, RELCH, NFKBID, CCDC78, LONRF3, TXNIP, MROH1, SLBP, HIP1, DDX41, PRKCE, FBLN7, CSAD, CUL9, ZDHHC11, DMAP1, PRKAG2, PRPF31, STEAP2, ZBTB21, SOFU1, MFSD11, KRT80, GALK2, GLYR1, CAPNS1, PSMD11, WDR27, NAPEPLD, RND2, DVL2, HDAC9, ARHGEF7, KDM2B, KIN, SDK1, EIF6, ASCC2, EXOSC10, MTG2, EXOSC2, CCDC15, LOXL3, SPIN2B, ZNF512B, SLC33A1, STX16, METTL3, SPPL2B, NDUFA10, THUMPD2, WHRN, PKM, NFYC, VPS54, AGRN, HES4, RWDD2A, TSLIG2, VPS28, APOBEC3C, ZNF48, MRPS12, PAG1, MLF2, ATP6V0B, UPF3A, SLC25A13, POMT1, CFAP119, BCLAF3, PHYHIP, CTNS, HELZ2, XBP1, SLC22A15, MED23, WDFY2, TTC31, HMGN3, PFN1, PCBP4, NAPRT, KIAA1549, THOC2, GPX8, MCM4, OXNAD1, NMRK1, STX3, ZNF704, NFRKB, GIT1, ANO8, SYNM, MAP3K12, PDCD2, EFHC1, UCKL1, CYBC1, IMPDH1, PSMD13, SLC33A2, PRRC1, AEBP2, TTC14, FANCE, SLCO4A1, ZFP62, GOLGA6L4, MTMR11, PIANP, ADGRB2, USP30, C2orf81, ZNF142, CORO1A, LRRC41, METTL22, NUDT8, PRAME, SEC14L1, TDRKH, VCPKMT, ANXA8, COCH, GIPR, PIGL, WDR48, CASP1, DUSP28, CENPL, SECISBP2, ZNF692, MIF4GD, TMEM138, ANKRD28, KCNH8, MOGS, CTPS1, TRNT1, GABPB2, COG4, SEMA4G, TIAL1, LRRC27, ACAD11, CD59, USP54, INTS6L, TNFRSF10B, MLEC, EVL, KHSRP, GTF2F1, CHN1, ATP7B, SRRM1, IL32, SIMC1, TRMT13, NCDN, DENND6B, BHLHE40, ABHD1, NSUN5, PTP4A2, EML5, DELE1, TMEM218, CCDC62, DCAF10, TRPM2, B3GALNT1, RGL2, SLC30A7, TARBP1, FSTL1, DET1, WDR97, LARP1B, TMEM9, VIPAS39, CCNQ, LPIN3, TRAPPC2L, ESPN, RUFY3, HIBCH, KDM6B, SLCO3A1, RTL8A, RBM19, SNW1, AURKAIP1, TMEM80, ARHGEF18, ZDHHC11B, ERCC2, RAN, TUBG2, YDJC, MBNL1, MT1E, PML, CD27, CADM2, ZNF7, ADAT1, LDAH, PIN1, TECR, RSRP1, RNF6, SPACA9, UBE2V1, GOLGA8A, ZNF789, ADCK5, PABPC1L, AP1M2, CCDC74A, AHCY, USP20, RAB40C, CMTM4, AKR1A1, ZFYVE16, DDX39A, RPS6KL1, DUS3L, RPL10, ZBTB37, EIF5A, ID1, TXNRD2, GALNT12, LMO7, ISYNA1, ITPRIPL2, AP1G2, PSMG4, DENND3, TANC1, DNPH1, BCAM, PSMD12, PARN, NNT, HERC4, FAM86B1, ST3GAL1, EML2, ZBTB44, QKI, WDR13, KAT5, CDKN2D, RBM48, KDM3A, STX10, ARFRP1, FANCL, NEIL2, SPACA6, SLFN13, CYLD, POGZ, FLAD1, CLIC1, HOXA1, CFAP410, ABI2, POGLUT1, PSPC1, SHARPIN, MTA1, TCIRG1, PPP2R2D, BTBD6, FRS3, ZNF711, MIDEAS, BTBD19, MPHOSPH8, SFSWAP, LUC7L, KLHDC3, GLYCTK, MIGA2, SET, STIL, TMED4, DLL3, FLOT2, SLC39A7, NT5C3B, WASHC1, CANT1, TMEM120A, PHAF1, NEIL1, ATP6V1B2, PLCB2, CACTIN, PMAIP1, GPR135, TRIM5, PDE6B, COQ7, ENO4, C1QTNF6, ALKBH6, TTC13, SYTL2, HACL2, TPM1, CLK1, SCML2, ANO9, PLEKHH1, NT5C2, GPX1, ZNF346, CENPX, NDRG2, B4GALT3, PDHB, NECAB3, TMEM234, STRBP, SAXO6, NFKB2, NKIRAS2, MSL1, SRSF8, SULT4A1, IQCE, CCPG1, THNSL2, RPS9, ZNF462, MRPL4, ADAMTSL5, UHRF1, CCDC17, IQCK, COASY, ZMYM2, RANBP1, KRIT1, GFM2, PRP4K, TP53, WDR5, POLD2, B2M, APOBEC3G, ZNF319, CCDC82, TAF1C, POLR2J, PCOLCE, PGS1, SPTLC3, DNAJB2, NFATC4, UXT, LRRC8C, CEP131, KIAA1217, EFCAB7, REPIN1, SLC29A2, WHR1, RWDD4, RHOT2, RANBP6, TRIP12, CCNDBP1, PEX5, CYC1, SACK1A, NANS, N4BP3, SKIL, ATAD3B, CATSPERE, GK5, AOPEP, HNRNPL, MDK, NDOR1, RAET1E, GARIN1A, PGM3, ZDHHC21, SYTL3, NPEPPS, SHPRH, SRSF1, PHPT1, SDHA, BAX, SCYL1, SREBF2, TCERG1, GANC, JKAMP, SPSB2, AAMP, RHBDL1, COMMD7, MROH6, TRIM74, BTD, LPCAT4, IFFO1, SMARCD3, TNFAIP2, SRSF10, AUP1, CSK, STX4, MECR, ARHGAP33, GPHRA, MICAL2, OXSM, TMEM86B, ZNF862, AMBRA1, CRELD1, ZDHHC23, PHF8, CIRBP, MPPE1, EXOG, RBM39, SLC10A3, RIOK3, TTI2, FCHSD1, CARMIL2, IKZF4, CD164, AP4B1, ADPRH, DUSP18, PLK2, IZUMO4, ZBTB32, HSDL1, SLC9A6, ZSCAN21, RPS21, DYNC2I1, HS3ST3B1, PPARD, CRB3, MEI1, FBXO41, LONP1, SMPD1, KMT5C, PCNP, CYP2R1, MAP3K4, YIPF2, PLEKHJ1, TMEM219, METTL17, LYPLA2, INPP4A, LAT, AGPAT3, IL18R1, ZNF821, ZNF561, PMEL, FNBP4, IGF1R, FAM3A, JMJD8, ZNF396, SLC25A11, C5orf24, ZNF155, GSTK1, ABCF3, SSR4, REX1BD, CLIP4, UBL7, YJU2B, DMKN, PCYT2, IVD, VAMP4, PLXNA3, PLD4, CCDC28B, PHYKPL, NDUFA2, NDUFV2, CDKAL1, ARHGEF9, DPH2, CDCA3, CEP164, BEST1, ULK2, BCL2L11, THBS3, NRM, MATN4, MUTYH, CPT1B, APBA3, ZFYVE28, NT5DC2, RNF146, SAXO2, ZNF582, PLD2, SAMD9L, STOML1, IL18BP, MOSPD3, C1QTNF12, SH2B1, KCNC4, CRACR2B, ALS2CL, CCNL2, TMEM161B, EIF3C, OSBPL7, SLC25A29, ADRM1, ACBD4, TAOK2, SSBP4, HYOU1, POLL, SLC37A3, FBXL15, ZNF226, DQX1, SLC46A3, RNF138, MITD1, ZNF841, RPL41, HCN3, PHF6, SNX5, XRRA1, RAB1B, NOL8, ADM2, HP1BP3, INTS1, ZCCHC14, GAPDH, GCDH, RAPGEF3, ZNF740, CDC16, APH1A, ZNF266, ECH1, EXO5, RAB27B, EVC, COMMD4, IK, FHIP2B, RBM34, KIF14, CDK2AP2, TMEM250, HEXD, REV1, PYGB, FADS3, ACAD8, ZDHHC6, MYBBP1A, PABIR2, ZNF439, SHROOM1, MSTO1, PIGO, MGAT4B, SMG1, SNX21, C8orf33, ITPRID2, OTOF, POLE, EEF1D, CAMK4, NXPH4, C14orf93, MBD1, LMNTD2, CDV3, ELOB, MEF2A, PRDM15, RPS17, LRATD2, KAZN, MED1, CKB, BRPF1, WNK2, GGA3, TMC8, RAVER1, TRPM7, ZNF37A, CD47, SRRT, ADARB1, NXF1, RAB24, RANGRF, RPL15, HMSD, SUGP2, SLC5A2, YPEL3, BCAP31, ATP5PF, PCM1, SRSF11, GOSR2, TSC22D1, FAM177A1, ASL, GRHPR, PDCD11, PACSIN3, SF3B1, BICD2, SMUG1, TRIM41, LDLRAP1, NOM1, ZNF202, GGA1, GIGYF1, DDIT3, ECHDC2, CCDC88B, PTCD2, L3HYPDH, C19orf12, TIA1, CSNK1G2, CPSF7, L3MBTL1, OSBPL6, GPHRB, USP39, HNRNPM, PYGO1, TPM2, EXPH5, HDAC8, POLR1H, ZSCAN26, RUMY1, PPIL2, QTGAL, CBS, CHAC1, EXOC2, SDF4, ATP6V0A1, SDCCAG8, CRIP2, PGBD1, FUZ, NAT9, PLD5, COPZ1, THUMPD1, LSS, GCNT2, CAPN2, ULK3, DISP1, OTUD5, PPM1A, LRRC51, TMIE, RPRD2, CNTROB, P2RX7, GTPBP3, TBC1D20, ZNF706, SLU7, P4HB, RAP2C, EOMES, CAPN12, HPS1, ARSJ, USP21, ZNF3, PPME1, CBARP, DCUN1D1, ADD3, ODR4, WDR89, AMT, R3HCC1, FIBP, ZNF248, GPALPP1, USP42, DDX55, ISCU, PSMC3, TRA2A, CEP295, LCOR, INO80E, PRPF40B, TRPM4, TTC23, PRPF38B, FNBP1L, EYA4, HEATR5B, ZNF717, ZDHHC4, TPI1, PPHLN1, HIKESHI, C11orf24, ZNF335, RASAL1, HAGHL, SRSF2, TSPAN17, PDPK1, MSH6, ROPN1L, LMO2, BBS7, POGK, EIF2A, ZNF280D, PHTF1, TRA2B, MOV10, CFLAR, SEPTIN10, AIRIM, DMRT2, HTATIP2, RALGAPA1, SLTM, RAB29, APOBEC3F, MAPK11, PLEKHN1, HPS4, CHTF18, ATRX, CAD, ZNF280B, N4BP2L2, KIFC2, NCKIPSD, PPP4R3A, TOP3B, ATOSB, RPA1, ARIH2, CDCA8, ERCC6L2, CCDC159, CAMTA1, NPR2, PNMA3, MLC1, CHMP7, SNAPC3, ERICH1, MAN1B1, DPY19L3, SLC75A1, GSTM4, TMEM221, ADAM17, ZFAND2B, CC2D1A, ABL2, GRIN3B, GPR137B, CIART, AVIL, MCM7, RIC8B, EME1, ZNF334, ZNF174, RGS14, NUDT16, SPTBN1, PPFIA4, IFI44, TSEN34, RBL2, MIEF1, TMEM150A, CAMK1, NUDT16L1, NEK1, SAMD4B, PPOX, CASC3, IRF7, ACTN1, AP3M1, PGAP3, DPP9, CCDC92B, FLII, RRAGB, PARG, SPATS2, RSPH3, TCF19, HSPH1, TERF1, SAP30BP, PTAR1, NDUFS2, DKC1, PICK1, ARMCX6, ZBTB46, MTRF1, TYK2, FGD4, NUP43, FBXO3, ZNF76, REC8, LOC112694756, IGF2BP2, FAM219B, WASHC2C, MTSS1, BAIAP2, CCNG1, CFAP69, PTPN7, TMEM139, OTUB1, EMID1, OXLD1, METAP1D, IDH3B, PRMT7, RPL8, SF1, SUMF2, POLR3H, CARS2, ABHD11, SEC13, EPB41L2, ERGIC2, CLMN, STRIP2, PLCD4, TMEM175, SAT1, L3MBTL2, SBSN, BSDC1, MIB2, UBE2D4, PTPMT1, TAF5L, ARRDC1, WDR46, TRMT10B, BRD1, RUFY1, ZNF384, DPAGT1, REXO1, MDC1, PTP4A1, CHRD, AGER, CIAO2A, ACADVL, PIGG, SMPD2, DALRD3, MBTPS1, KAT8, DERPC, SREBF1, RNF166, TSC2, SUN2, SMTN, TSSC4, CDK5RAP3, NBPF3, RAD23A, MEX3D, CHPF2, STAT3, MAP4, TRIM28, C18orf21, DMXL1, CILK1, ZSWIM8, PELP1, FBXO44, JRK, CSF1, UBAC2, ICAM3, SLC66A3, FAM111A, RNMT, FTSJ1, KCND1, RNF214, DZIP1, ZKSCAN1, SLC9A7, RBMS2, DDX11, DHRS12, TASOR2, SS18L1, ATP11C, NISCH, CSTF3, MRPL52, SIRAL2, IDUA, LYSMD4, PRKCG, NAA16, USF2, TK2, MLST8, C21orf58, DUSP22, ZDHHC15, ZNF558, CLN3, HFE, SLC22A31, RBM5, ETAA1, KLF7, XPO6, DOK4, ARHGAP45, HNRNPLL, C1QTNF2, MMGT1, ARMCX4, ZSCAN12, MCIDAS, EFEMP2, PRRT3, ALDH18A1, THYN1, POFUT2, ARHGAP26, ZFP36L1, VPS8, C14orf132, ZNF600, TAOK3, CCDC88A, ZNF714, DNHD1, KXD1, HMGA1, ZNF133, TOMM34, HAT1, SRA1, DDX51, SGSM3, LENG8, LYST, MINDY1, HADH, PCK2, CERS1, SEMA4C, RAB3IP, USP48, FCHO1, TRPC4, ADAT2, HDHD5, PLD3, MFSD8, VSIG10, ADAMTS10, LRPAP1, ALDH4A1, NECAP2, TULP3, SRRM2, BAZ2A, SLC66A1, SLC25A26, CIZ1, SRSF7, ERO1A, PLPP5, WTAP, TKT, CC2D1B, MPHOSPH9, CDCA2, SUDS3, PPM1N, RPL17, EMD, AMZ2, RPS27, NRSN2, WASHC2A, ABCC5, ZNF316, TOMM40, CRKL, ANKZF1, EDEM2, INPP5J, PDE4D, NOTCH2NLB, LRP6, FXYD5, CTC1, CCNT2, GPR108, RPL27, CHMP2A, ATAT1, TSPYL2, MICALL2, ZNF517, MARS1, SAFB2, SLC35D1, VAMP1, SEPTIN3, FAHD2A, ING5, MRPL30, ZBTB40, LYG2, IFNAR1, KLHL5, PLEKHO1, FOXP3, MTMR7, ALG9, LRP10, WSB1, MYEOV, DOK1, FIGNL1, FUT9, DOLPP1, RNF207, RPL28, TFIP11, DBF4B, NACAD, POLR3C, ARL6, SLC26A2, RABEPK, GCSAM, SZT2, MCMDC2, UBXN1, NKTR, MTHFD2L, GPATCH8, TRMO, QTMAN, MMP24OS, ZNF429, PPIA, TYW3, ELMOD3, MEMO1, ELOVL6, CCP110, TMEM164, CIAO1, GSDMB, RAB34, NIPAL2, SSRP1, MAP7D1, PYCR1, NUP210, ARFGAP1, SLC7A6, MTHFR, PITPNB, MCRIP1, ARRB2, TRMT112, ESYT3, BRMS1, FYCO1, EWSR1, TMEM91, ZNF747, MYCL, MYADM, PAAF1, FAM135A, SEC23IP, VPS11, FBRSL1, CCDC57, GPR137, DIAPH1, PDLIM5, TEPSIN, AHI1, STARD3, LETMD1, ARRDC3, ANKRD13B, CARD8, IP6K2, ZNF12, NFKBIB, SLC35A5, FRMD5, SEC16A, ANKRD36, CELF5, HCCS, GLG1, ATP11B, DNAH5, ATP5MC3, PGAP6, TROAP, SFXN3, TUT7, RPL29, RBM41, SNX6, PLIN2, SEPTIN1, THTPA, ZFAND5, ARID5A, ZNF563, CLEC4F, JRKL, LBHD1, PFKP, ZNRD2, SETD4, TCEA2, IL31RA, LTA4H, MYO7B, RPS6KA3, KDM4C, RBM11, DMAC2, TFAP2A, BICD1, CDK11B, RHBDD3, ACTG1, HNRNPA3, ENO1, TTC9C, ARHGAP27, WDR73, ARHGDIA, AKIP1, FYRD1, C16orf86, DTNA, RRP12, ZNF311, CUTA, FAAP20, SETMAR, BET1L, B4GALNT1, AZIN2, SRPK2, APOBEC3D, DUSP23, ANAPC10, MAPKAPK5, UROS, PPFIBP2, UIMC1, CEP83, OAT, FXR1, SLC35F5, RBL1, RANGAP1, ZNF75D, CCHCR1, XPC, ZMYM1, PIP4K2C, S100A5, ZCCHC18, ZNG1B, PCNX3, SNX17, GATD1, SIGIRR, PRKAR2A, TMEM67, SH2D5, DNAJB12, FN1, PTDSS2, ZNF333, R3HDM2, SLC35B4, RMND5B, LDAF1, PEX26, TMEM191B, TBC1D16, PTPRO, PHKA2, METTL23, EXOC7, FIBCD1, PFDN6, PNISR, PSMC4, ZNF652, BCS1L, RNASEH1, POMGNT1, PANX2, PCSK7, OFD1, ZBED11, HAUS5, CYTH2, CENPT, FOSB, TMEM268, GDA, MPDU1, ZNF26, USP45, RFC5, EHBP1L1, GFRA1, ZNF160, TOR2A, PLEKHH3, TENT4B, FHIT, DXO, TBKBP1, NIPBL, RASSF4, MIEN1, FNIP2, FHIP1B, METTL21A, DNAH1, ZNF776, ZNF644, ITPA, ACTMAP, ABCA2, MOK, NAA38, SUMO1, CATSPERQ, ZNF710, LTO1, SLC8B1, AKT1, ADAM11, MBD6, TBC1D2B, ACBD5, RELL2, STAC3, ASXL1, DCAF1, PAFAH1B3, HMGB1, SMARCD1, ZFTRAF1, CTNNB1, CRYBA2, KCNK7, ADD1, PLEKHG5, PEAR1, SLC7A10, AMDHD2, SPATA6L, DCTN1, DDX19A, MECP2, DENND2B, KLF4, LUC7L3, IFI6, ATP10A, MCL1, RCOR3, DPH7, SMARCC2, ATP2A2, ATP5IF1, SEPTIN4, HEMK2, MBOAT2, ZNF529, APOO, ARSA, SLC68A1, MARK2, IGFN1, KPNA5, PTPRD, SLC11A2, BAZ1B, CELF2, ARHGEF4, ZC3H11A, CPNE9, PPA1, TTLL3, C2orf68, TTLL11, PARP10, NLRP3, RNF167, KMT5B, AK1, INPPL1, DMTF1, SNRNP27, PSMG3, RIMKLB, RECQL, CCDC66, SMOX, RHOBTB1, ABHD12, RBM23, PLPPR3, ZSWIM7, UNKL, RECQL4, PLEKHG4B, PRIMPOL, RIF1, DNAJC4, TTLL6, RETREG2, TMEM74B, ATF3, CFAP298, TGFBRAP1, GOLGA7, PAQR6, CREBZF, DPP7, TMCO6, PRPF18, ADAR, ZNF420, GEMIN8, TBCD, PITPNM1, TRMT2A, HCFC1R1, LMNA, MTIF3, CORO6
